Paper: PMC8797187
Source: Rummagene, which extracts columns of genes from supplementary tables. Genes are given as human symbols even where the study used another organism, and not in the table's order.

Column: ppat.1010250.s013.xlsx-adar1_RNAi_UpReg_28_days-Unnamed_7
Caption: 22% and 41%-58%, respectively, compared to their levels in control(RNAi) animals (S3 Fig and **S2 Table**)  RNA-Seq differential expression analysis.This table contains six sheets. Each sheet contains the identified differentially expressed genes in adar1(RNAi) or adar2(RNAi) compared to control(RNAi) animals. UpReg–Upregulated; DownReg–Downregulated.(XLSX)  Click here for additional data file
Genes (105): TUT7, HSPA8, PDZRN3, DGKQ, RECQL, ARIH1, CTSV, AGO1, KCND2, TMEM184C, BOC, ZNFX1, TRAF5, FGFRL1, LIFR, CASP8, PIK3C3, DST, DICER1, TRAF3, CYP2C8, CDK12, GNAI1, FGFR2, ACTB, DDX3X, TIGD6, GRN, PTPN13, RABGEF1, STAT5A, USP32, LCMT2, FST, EPB41, ALKBH3, NOL10, PLAC8L1, MX1, MTMR14, ULK2, SLC6A5, TXN, SCAND3, MPPED1, GTF2IRD2, AGO2, MAP3K7, TIGD1, AOC1, ELF5, EGR4, RBCK1, DNASE2B, RIGI, COQ2, POGK, CLIC1, GPCPD1, LRFN5, DNM1L, ACTG1, PCDH7, HSP90AA1, DHX15, DNM2, PGBD4, TRAF2, MAP3K3, DISP1, XIAP, TIGD4, TRAF6, CTSA, RNASET2, PNLDC1, CD180, CYLD, HELZ2, FYN, LRRK2, AQP1, TRAF4, ZBED5, ANKRD44, DEPDC5, EXOSC7, IGFALS, TRPT1, HELZ, PIM1, OTP, SETMAR, PCDH9, SLC9A1, PUS3, OMA1, IFIH1, DHX58, DHX8, CASP6, UNC5A, UBB, BCL3, EIF3CL

Column: ppat.1010250.s013.xlsx-adar1_RNAi_DownReg_28_days-Unnamed_7
Genes (152): TUBB8, ODC1, MMP7, SMAD2, PCMT1, DDX6, GAPDH, FHL2, GGCT, LMNA, WFIKKN2, HPD, CPN1, GNAS, BICC1, CDC25C, GFAP, VIT, ADAR, CHDH, DCXR, NPHS1, HTRA1, PSMD7, RBCK1, LHPP, TUBA3C, C1orf53, UQCRH, TCAF2, MGLL, CYP1A1, NAA30, MEP1B, TIGD7, TPI1, SLC25A48, DHRS11, VIM, SLC15A4, KLF4, SLC8A1, SLC25A10, ASTL, TUBA1C, EPB41, TRMT1L, ASS1, ONECUT1, NOL4L, ANK3, EFHC1, SPMIP5, PLA2G15, GATM, ODAD4, NPC2, SLC6A7, DAGLA, ACSS3, ODAD3, SDR9C7, LIPM, MMP28, MMP13, PGBD3, TLL2, CYP2B6, SETMAR, CCT8, HOXD12, METTL25, TUBA8, LIPF, INHBA, YBX3, TFPI, KCNQ1, OXCT1, KMO, MPV17L2, HSPA5, RIBC2, SMOX, INTS6L, NR2E3, CCT3, PRKCE, GTF2IRD2, APP, ALDH2, SLC32A1, TRPM6, TTPAL, CCDC92, MOCS3, TRAF3, TFPI2, COLEC11, MDH1, LSM14B, HPN, SLC47A2, RNGTT, LMF2, PCDHGA7, EPPIN, SVOP, TPH1, SRSF9, DNM2, NANOS1, PI16, SLC22A24, UBA52, APLP2, SVOPL, PCSK1, CPA2, TSNAXIP1, TUBA3E, ASNS, MFSD8, SLC7A1, PASK, KLC3, DNAL4, ECE1, KIF2A, ALAS2, CRISP1, SLC25A6, EIF3CL, TUBA4A, SLC46A1, GSK3A, NID2, SOD1, SELE, CBFB, LIPA, FST, PUS3, TRHDE, TRAF6, TUBB4B, PCDH1, MME, ABCA1, SLC47A1, SULT1C3, CYP2U1

Column: ppat.1010250.s013.xlsx-adar2_RNAi_UpReg_28_days-Unnamed_7
Genes (78): CLIC1, UBXN7, MAP3K7, GRN, DNM2, LRFN5, ULK2, IFIH1, TUT7, TIGD6, DGKQ, MX1, ELF5, PUS3, HASPIN, TIGD4, CYP2C8, RNASET2, HELZ2, EIF3CL, BCL3, HSPA8, DHX58, CASP8, ACTA2, DNM1L, CBFA2T3, POGK, FYN, CTSV, CYLD, TNS2, PKM, SETMAR, GPCPD1, ANKRD27, PLAC8L1, PTPN13, RIGI, TIGD1, PGBD3, TRAF3, CASP6, UBB, ANKRD44, PGBD4, SCAND3, DHX8, IGFALS, DST, TRAF6, DNASE2B, GNAI1, ARIH1, JRKL, GTF2IRD2, AQP1, AGO1, TRAF2, LOXHD1, SLC20A1, RBCK1, PNLDC1, AGO2, ZNFX1, PDZRN3, DDX3X, HELZ, ALKBH3, ACTG1, STAT5A, GEMIN2, ZBED11, ANK3, TMEM184C, PGAP2, TRIP11, DICER1

Column: ppat.1010250.s013.xlsx-adar2_RNAi_DownReg_28_days-Unnamed_7
Genes (72): YBX3, HENMT1, NANOS1, TUBA3C, KIF2A, CRISP1, DISP1, HTRA1, TUBA3E, FAF2, RBCK1, HOXD12, AKT3, EIF3CL, SLC44A2, HSPA5, TRAF6, TUBB4B, TEKT4, ADARB1, ODAD4, PPP2R3A, NME5, RNGTT, DDX6, TUBA4A, SLC6A7, LIPF, PSIP1, ABCC2, LIMS1, PCDHGA7, SRSF9, CCT3, TPPP3, SCAND3, RSPH1, PSMD7, GAPDH, HPD, INTS6L, NOTCH3, RIBC2, NOL4L, SLC25A6, MDH1, ONECUT1, CCT8, TUBB8, MRC1, KLF4, APLP2, SH3GLB1, FHL2, MMP28, SLC13A5, ACSS3, LIPM, ADRM1, MOCS3, MFSD8, SPMIP5, GFAP, NFYB, MAP4K4, SVOPL, TFPI, APP, POLG, TPI1, TUBA1C, BICC1

Column: ppat.1010250.s013.xlsx-adar1_RNAi_UpReg_19_days-Unnamed_7
Genes (85): ZMYM6, NLK, AGO1, RNASET2, CLIC2, MAP3K7, TIGD1, RABGEF1, WDR89, ACTG1, TUT7, MX1, CTSA, B4GALT2, DICER1, CASP6, GRN, HELZ, CTSV, FDXR, FYN, CD180, SETMAR, PIM1, AGO2, LRFN5, RBCK1, GTF2IRD2, R3HDML, ZNF333, B3GLCT, ZGRF1, POGK, KDM2B, POLH, SLC9A1, EGR4, CASP8, UBC, ZMYM1, BCL3, ALKBH3, GRIN3A, DNASE2B, CDK4, ULK2, MAP3K15, HCK, TRAF6, PLAC8L1, TRAF5, PNLDC1, RIGI, PTPN13, TMEM161B, HSPA8, IFIH1, LIN54, DHX8, DDX3X, HELZ2, TMEM184C, ELF5, IGFALS, DNM1L, ACTA2, UPF1, DDX3Y, HSP90AA1, DNM2, PDZRN3, BRAP, CYLD, TRAF3, NUDT9, PKM, DHX16, ABCA7, GPC6, ANK2, AQP1, EIF3C, AOC1, ARIH1, STAT5A

Column: ppat.1010250.s013.xlsx-adar1_RNAi_DownReg_19_days-Unnamed_7
Genes (58): ZNF106, SLC30A2, ISOC1, DDX6, EIF3C, SLC25A45, PCDH7, TRHDE, MAP3K6, DOT1L, TRPM3, VIM, LIPF, TUBA3C, GAPDHS, STK3, OXCT1, POLA1, KIF2A, MDH1, CEP89, INTS6L, ABCA1, HSPA5, TUBB, TOP2A, VIT, CRISP1, APP, WDR89, HELQ, EPB41, LHX5, MUC5B, KMO, NFYB, DNM2, PRCP, GLIPR1L1, ADAR, KLF4, CYP1A1, CDK12, AZIN2, TUBA1C, CPT1A, PGBD1, TFPI, MMP28, XYLB, DNAAF3, SVOPL, ASNS, EFHC1, ONECUT1, ACSS3, ASS1, HPD

Column: ppat.1010250.s013.xlsx-HeatMap_Fig_2B-Closest_human_BLAST_hit
Genes (11): CYLD, TRAF6, MX1, DDX3X, TRAF2, IFIH1, AGO1, TRAF3, RIGI, CASP8, MAP3K7

Column: ppat.1010250.s012.xlsx-Fig_S1-Protein_name
Caption: S. mediterranea transcriptome [34] as well as phylogenetic analysis (Figs 1A and S1 and **S1 Table**)  Identification of adar1 and adar2 homologs in planarians and sequences used for phylogenetic analysis.This table contains three sheets: “tBLASTn Human vs. planarian” contains a tBLASTn analysis of human ADAR1 and ADAR2 protein sequences against the planarian transcriptome (dd_Smed_v6); “BLASTx planarian vs. Human” contains a BLASTx analysis of the identified planarian sequences against the human RefSeq protein database; “S1 Fig” contains the protein sequences used to construct the phylogenetic tree in S1 and S5 Figs contains the protein sequences used to construct the phylogenetic tree in S5 Fig(XLSX)  Click here for additional data file
Genes (8): ADAT2, ADAT3, ADAD1, ADAT1, ADARB2, ADAR, ADARB1, ADAD2
